Paper: PMC9327245
Source: Rummagene, which extracts columns of genes from supplementary tables. Genes are given as human symbols even where the study used another organism, and not in the table's order.

Column: 12886_2022_Article_2546.nxml--family_ID
Caption: analyses of OPA1 variants in the 11 Chinese patients are summarized in the Table **2**  OPA1 variants identified from 11 unrelated Chinese ADOA families and pathogenicity analysesNM_015560.2F1F2F3F4F5F6F7F8F9F10F11
Genes (9): F11 F9 F5 F2 F8 F3 F10 ATP5PF F7
